Source: Rummagene, which extracts columns of genes from supplementary tables. Genes are given as human symbols even where the study used another organism, and not in the table's order.

Genes (80): ACBD7 ALB AMOTL2 APOB ARF1 ASNSD1 ATP2C1 BAG3 BAIAP2L1 BTBD1 C6orf120 CASC3 CBX6 CCDC138 CENPS CNOT8 CTH DAPK3 DNAJB1 DNAJC16 DUSP1 EIF1 FHL2 FOXRED2 FTH1 GAN GDPGP1 GEN1 GK H1-4 H3-3B HMOX1 HPCAL4 HSPA6 IFRD1 INO80C INSR ITPR2 JUN KDSR KLHL22 KPTN MFGE8 MORF4L2 MRFAP1 NBR1 NEDD8 NFKBIB NFKBIL1 PIP4P1 PIP5K1A PLAAT3 PRKCH RAB3A RBMS1 RHOA RPS26 SCNM1 SENP1 SENP6 SESN2 SF3B4 SLC12A7 SLU7 SMAD3 SNCB SNRPD1 SNRPG SNX8 STAT5B SUPT4H1 TAGLN TMED2 TMEM87A TRIOBP TRUB2 TTC21B UBR3 UQCC1 ZNF593
Column: pnas.2306395120.sd06.xlsx-81_UP_inWT_vsEV-Genes

Genes (287): AACS AAMDC ABHD14B ABI2 ACAP2 ACO1 ACSS2 ACTG1 ADGRE5 AGPAT4 AGTRAP AIF1L AKT2 ALDOC AMFR AMOT ANAPC13 ANKRD10 ANKRD40 AP3M2 AP3S1 APBB1 ARID3A ARL2BP ARPC1B ASAH1 ASS1 ATG16L1 ATOX1 ATP6V1D B3GAT3 BANF1 BLOC1S5 BOLA3 BPGM BRAF C11orf68 C15orf40 C9orf78 CARMIL1 CASP6 CAST CCDC137 CCNY CCS CD47 CDCA3 CDKN2C CENPO CERS6 CFDP1 CIRSR CMBL COA5 COASY CORO1C COX19 COX6A1 COX6B1 CTDSPL2 CTIF CTSZ CYP51A1 DBI DENND6A DHX40 DLG1 DLG3 DNA2 DNAJC12 DNPEP DPY30 DUSP9 DVL2 DYM E2F5 EEF1AKMT4 EEF2K EIF1AX ENPP1 ERGIC2 ESCO2 EXT2 F8A3 FADS2 FAM89A FBRSL1 FBXL19 FBXO11 FBXW9 FCGRT FDX1 FHIP1B FKBP9 FOCAD FOXK2 FSTL1 FYTTD1 GALE GCA GET1 GLDC GLRX GM2A GPATCH11 GPSM1 GSDME GSN GSTCD GTF2H5 GYG2 H1-0 H1-10 HLA-A HMCES HSBP1 HSCB HSPA1L HTT ICMT IER3IP1 IFT52 IFT74 INA INTS12 ITGA1 KAT14 KAT6A KBTBD2 KDM5C KIAA1191 LEMD2 LEMD3 LGMN LIPA LRRC14 LRRC20 LSM3 LSM7 MANEA MAP3K4 MARCKSL1 MED29 MELK MFAP3 MID1IP1 MKI67 MKKS MOB3A MPZL1 MT-ATP8 MT-ND1 MT-ND4 MT-ND5 MTARC1 MTERF1 MTIF3 MYL6B NAA40 NAGLU NAPG NARF NBPF1 NDUFA12 NDUFA2 NDUFA7 NDUFA9 NDUFB3 NDUFB7 NDUFS1 NDUFS4 NDUFS6 NDUFV1 NDUFV2 NEFL NFKB1 NKIRAS2 NRBF2 NRM NUDCD2 NUDT4 NUDT8 OCLN P4HA1 PAGR1 PAPOLG PARD6B PCNT PDCD4 PDK1 PDK3 PEX16 PGS1 PHF8 PHKA2 PIAS1 PLD3 PLEKHG4 PLOD2 PLXNA4 PM20D2 PNMA8A POLB PPP1R2 PPP1R21 PRKD3 PRMT9 PROSER2 PSTPIP2 PTGR2 PURB PXN R3HDM1 RAB11B RBBP9 RBMS2 RECQL4 RER1 REXO4 RHOT1 RILPL1 RNASET2 RNF181 RNF220 RP2 RRAS RRM2B RSU1 RWDD1 S100A10 SACS SEC24D SEPTIN3 SEZ6L2 SHISA2 SKP2 SLBP SLC18B1 SLC2A1 SLC2A3 SMARCAL1 SNUPN SNX18 SNX7 SPC24 SPINDOC SPOP SULT1A1 SURF6 SYPL1 TAOK2 TBC1D1 TCEAL4 TEAD4 TFB2M TGFBRAP1 THYN1 TIMCC TIMM21 TLE1 TLE4 TMED8 TMEM164 TMEM223 TMEM245 TMEM263 TMEM41A TMSB4X TNIK TOR1B TOR3A TP53I11 TRIR TSC22D3 TSR3 TTC38 UAP1L1 UBE2N UBE2R2 UBR1 UBXN6 UFC1 VANGL1 VMA22 WNK2 XTBD1 YAP1
Column: pnas.2306395120.sd06.xlsx-290_DOWN_inWT_vs_EV-Genes

Genes (340): ABR ACO1 ACTG1 ACY1 ADGRE5 AGPAT4 AGTPBP1 AGTRAP AIF1L AKT1 ALDH1A2 ALDOC ALG8 AMDHD2 AMFR AMMECR1 AMOT ANAPC13 ANKRD10 ANKRD40 ANKRD49 AP3M2 APAF1 ARHGAP12 ARHGEF12 ARID3A ARL13B ASAH1 ASS1 ATG16L1 ATOX1 ATP6V1D ATP6V1F BCAP29 BCL7C BLOC1S5 BLTP2 BOD1 BRAF BRD8 BRPF3 C15orf40 C2orf76 C9orf78 CC2D1B CCDC117 CCDC85C CCNYL1 CCS CD46 CDC50A CDK2AP1 CDKN2C CENPX CERS6 CHCHD2 CHD3 CIRSR CLCN3 COA5 COMMD2 COX6A1 COX6C COX7A2 CRABP2 CTDSPL2 CTIF CTSZ CYB5R4 CYP51A1 DAG1 DAP DBI DENND4C DENND6A DFFB DHRS13 DLG1 DLGAP4 DNA2 DNTTIP1 DPH2 DPY19L1 DYM DYNC2I1 EGFR EIF1AX ENPP1 ERG28 ERGIC2 ERMP1 ESPL1 FADS2 FAHD2A FAM162A FAM169A FAM171A2 FAM20B FAM89A FBH1 FBRSL1 FBXO11 FCGRT FKBP7 FKBPL FNBP1L FOCAD FOXC1 FOXK2 FPGS FSAF1 FSTL1 FUNDC2 GALE GCA GCSH GET1 GIT2 GLMP GLRX GOLM2 GON7 GPATCH11 GSN GSTM4 GTF2H5 HECTD4 HLA-A HMMR HSBP1 HSCB HSD17B7 ICMT IER3IP1 IFT20 IFT52 INPP1 INTS9 IREB2 ISG20L2 ITFG2 ITGA1 KBTBD11 KDM3B KDM5C KIAA1191 KIAA1671 LEMD2 LEMD3 LGALS1 LGMN LPCAT2 LRRC14 LRRC20 LSM7 LYRM4 MAPKAPK2 MARCKSL1 MCAM MED12 MED19 MED26 MED29 MED8 MELK METTL9 MICALL1 MID1IP1 MIS18A MKI67 MKKS MLX MNX1 MPDZ MPZL1 MT-ATP8 MT-CO1 MT-ND1 MT-ND5 MTERF1 MTFR1 MTIF3 MTMR12 MYL6 MYL6B NAGLU NARF NDUFA12 NDUFA2 NDUFA7 NDUFA9 NDUFB3 NDUFB4 NDUFC2 NDUFS1 NDUFS4 NDUFS5 NDUFS6 NDUFV1 NDUFV2 NEK4 NEXN NFAT5 NFKB1 NOPCHAP1 NRGN NRM NT5DC2 NUDCD2 NUDT11 NUDT4 NUDT8 NXT2 P4HA1 PAPOLG PARD6B PBX2 PBXIP1 PCBD1 PDCD4 PDK1 PDLIM4 PFKFB2 PGS1 PHYH PIAS1 PLCB3 PLD2 PLD3 PLEKHG4 PLOD2 PLXNA1 PLXNA4 PPP6R2 PRKCD PTGR3 PTK7 PTPRF PVR QPCTL R3HDM1 RAB11B RABEPK RABL6 RAD23A RAI1 RBBP9 RBM4B RBMS2 RBP1 RBPMS RCOR2 RECQL4 REPIN1 RETREG2 REXO4 RHBDD2 RNASET2 RNF123 RNF181 RNF25 RNF7 ROR2 RP2 RRAS RREB1 RWDD1 S100A10 SALL2 SATB2 SCD SCOC SDR39U1 SEPTIN3 SH3BP1 SHISA2 SHPRH SIRT3 SKA2 SLBP SLC18B1 SLC2A1 SLC2A3 SLC37A3 SLC44A2 SLC7A6OS SMARCAL1 SMIM20 SNX18 SNX7 SPC24 SPOP SRC ST13 STAT2 STK3 STX4 SV2A TAF9 TAOK2 TAPBP TCEAL1 TCEAL4 TEAD4 TIMCC TIMM17A TLCD4 TLE1 TLE4 TMEM167A TMEM177 TMEM223 TMEM263 TMOD1 TMSB10 TMSB4X TMT1A TOR3A TP53I11 TPP1 TRAF6 TRMT11 TSC22D3 TSC22D4 TUBB3 UAP1L1 UBE2G2 UBE2J1 UBE2L6 UBE2N UBXN6 UFC1 USP13 VMA22 VPS13A WNK2 WRAP73 XTBD1 ZBTB33 ZNF143
Column: pnas.2306395120.sd06.xlsx-343DOWN_inL309R_vs_EV-Genes

Genes (49): ALB APOB BAG3 C6orf120 CAMSAP2 CCDC138 CDC6 CHLSN CNPY4 DNAJB1 DNAL1 DUSP1 EIF1 FAM241B FAM76B FHL2 FTH1 GAN GK H1-4 H3-3B HMOX1 HPCAL4 HSPA6 IFRD1 ITPRID2 JUN MFGE8 NBR1 NFKBIB NKAPD1 NOMO2 PIP5K1A PSD3 RBM4 RHOA RPS26 SELENOT SESN2 SLU7 SUPT4H1 TMEM87A TRPC4AP TRPT1 TTN UBR3 WDR74 ZNF280C ZNF593
Column: pnas.2306395120.sd06.xlsx-50UP_in_L309R_vs_EV-Genes

Genes (113): ABCB8 ALAS1 ALB AMOTL2 APOB ASNSD1 ATF3 ATG12 BAG3 BBS4 C6orf120 CALCOCO2 CAMSAP2 CAPN7 CBLL1 CCDC138 CDC6 CHSY1 CNOT8 CNPY3 COG5 DAPK3 DGKE DNAJB1 DUSP1 DYRK1A EEF1A1 EIF3C EMB FAM241B FBXO28 FTH1 GAN GEMIN8 GEN1 GK GSKIP GTPBP2 H3-3B HAUS7 HMOX1 HPCAL4 HSPA6 IFRD1 IFT38 JUN KDELR1 KLHL22 MAIP1 MARCHF6 MCL1 MCM10 MFGE8 MRFAP1 MTMR4 MUL1 MXRA7 MZT1 NAA38 NBR1 NEDD8 NEK1 NKIRAS2 NOAZFP NOMO2 OTUD3 PACC1 PDP1 PIP4P1 PIP5K1A POU2F1 PRKAR1A PRKRIP1 PTP4A1 RDH10 RNF115 RPF1 RPL22 RPLP0 RRAGC SCAF11 SCNM1 SELENOO SENP1 SESN2 SHCBP1 SIRT5 SLC19A1 SLC38A2 SLU7 SMYD4 SNCB SUMO1 SYNRG TAGLN TBC1D22B TEPSIN TMED2 TMEM87A TPD52L1 TPPP TRIM4 TRPC4AP TRUB2 TSPYL1 UBE2B UBR3 UTP23 VTI1A YY1 ZDHHC17 ZNF280C ZNF593
Column: pnas.2306395120.sd06.xlsx-115_UP_inC570YvsEV-Genes

Genes (88): AAMDC ACO1 AIF1L ALDOC CCS CDK5RAP1 CHCHD2 COX6A1 COX6C COX7A2 CYP51A1 DBI DHRS13 DNMT3B DVL2 ELAVL2 FAM162A FARP1 FOXK2 FSTL1 GALE GCA GM2A GON7 GPSM1 H1-0 H1-10 HOXB9 HSBP1 ING2 JPT1 KBTBD11 KDM5C LEMD2 LSM7 MARCKSL1 MED21 MFAP3 MFSD1 MICALL1 MID1IP1 MKI67 MT-ND1 NDUFA12 NDUFA2 NDUFA9 NDUFS1 NDUFS4 NDUFS5 NDUFS6 NDUFV1 NDUFV2 NFKB1 NOVA2 NRM PDCD4 PDK1 PEX2 PIK3R1 PLEKHG4 PLOD2 PLXNA4 PM20D2 POFUT4 PROSER2 RANBP6 RANGRF RBFOX2 RCOR2 RNASET2 RRAS SDHAF2 SEC61B SEPTIN3 SHISA2 SIRT3 SLBP SLC2A1 SLC2A3 SNUPN SNX18 SPC24 SUMO3 TIMCC TMSB10 TSC22D3 UBXN6 ZNG1A
Column: pnas.2306395120.sd06.xlsx-88_DOWN_inC570YvsEV-Genes

Genes (66): AKT1 AMMECR1 ARL13B ASAH1 ATG12 ATG2A C2orf76 CASC3 CCDC85B COA5 CTU1 DNAJC16 DYNC2I1 FAHD2A FMC1 FNBP1L FOXJ3 GALK2 GDAP1 GPR180 H3-3B IFT20 INPP5K ITFG2 ITPR1 LARP1B LCMT2 LGMN LSM5 LYRM4 MARK3 MBNL1 MCAM MED28 MGA MLX MRPL51 MRPL57 NOL8 NR2F2 OS9 OXSM PARS2 PBX2 PDLIM4 PLD2 RAB11FIP5 RAD51 RCCD1 RNF121 RPL26 RPLP1 SCAI SCOC SENP6 SLC44A2 SNRPG STAT5B TEAD4 TIMM17A TMED3 TRIOBP TRUB2 TTL UBE2F ZFYVE1
Column: pnas.2306395120.sd06.xlsx-66_DOWN_inL309RvsWT-Genes

Genes (12): FYTTD1 HRAS INA MTARC1 MZT2B NEFL NKIRAS2 PCNT PXN RALB RRM2B TSR3
Column: pnas.2306395120.sd06.xlsx-12_UP_inL309RvsWT-Genes

Genes (5): CDK14 ELAVL2 INSR RPS26 SYNJ1
Column: pnas.2306395120.sd06.xlsx-5_DOWN_inC570YvsWT-Genes

Genes (106): ACAP2 ACTG1 ANAPC13 ANKRD10 AP1G2 APC ARL5B ATG12 ATP7A B3GAT3 BLOC1S5 BOLA3 CALCOCO1 CAMKK2 CARMIL1 CDC42EP4 CERS6 CISD3 COA5 COX19 CTIF CTSZ DENND4A DENND6A DLG3 DYRK1A EEF2K ESCO2 F8A3 FAM107B FAM241B FAM89A FAM8A1 FHIP1B FPGT FSAF1 GEMIN8 GET1 HSCB ICMT IER3IP1 INA KHNYN KMT2A MAPKAP1 MCL1 MED19 MGST2 MOB3A MSRA MTARC1 MTERF1 MTIF3 MZT2B NAA40 NARF NEFL NKIRAS2 NR2F1 OSBPL2 PBLD PCNT PEX16 PGS1 PLXNA4 PPP1R2 PRKRIP1 PRMT6 PSMC3IP R3HDM1 RAB11B RBX1 RER1 RHBDD2 RNF220 ROR2 SEZ6L2 SLC19A1 SLC2A3 SLC38A2 SLC44A1 SLC44A2 SMAD2 SMIM20 SPINDOC STIM2 SYNRG TEPSIN TFB2M TGFBRAP1 TIMM21 TMEM164 TMEM167A TOR3A TP53I11 TPPP TRAF6 TSC1 TSLIG1 TSR3 TUBB3 UAP1L1 UBE2N VAV2 WDR62 YIPF6
Column: pnas.2306395120.sd06.xlsx-106_UP_inC570YvsWT-Genes

Paper: PMC10636361
